Paper: PMC2759133
Source: Rummagene, which extracts columns of genes from supplementary tables. Genes are given as human symbols even where the study used another organism, and not in the table's order.

Column: grsb-2007-263.nxml--Target
Caption: were correlated, however only transcripts with significantly lower levels in AD are reported in **Table 3**  Predicted miRNA targets downregulated in Alzheimer BMCAHCYBCKDKFXYD2SHMT1GPIAMPD2HMBSLTFCD151NDUFS3PSAPBIKCRB3P2RY2RXRGGFAPACTG1HNRPRMCM3MMS19LDDTCHST12LAMP2SLAHERPUD1HMGN2TBPL1HSF2ELA3BFDXRMECRUBE2MDNAJC7NDRG2SNX2AGGF1MAP3K6BTF3DDX5IRF1TAF1AMLF2BEX2SSX2ZNF691RBMXL1OBFC1
Genes (47): ACTG1, AGGF1, AHCY, AMPD2, BCKDK, BEX2, BIK, BTF3, CD151, CELA3B, CHST12, CRB3, DDT, DDX5, DNAJC7, FDXR, FXYD2, GFAP, GPI, HERPUD1, HMBS, HMGN2, HNRNPR, HSF2, IRF1, LAMP2, LTF, MAP3K6, MCM3, MECR, MLF2, MMS19, NDRG2, NDUFS3, P2RY2, PSAP, RBMXL1, RXRG, SHMT1, SLA, SNX2, SSX2, STN1, TAF1A, TBPL1, UBE2M, ZNF691
